Paper: PMC8002814
Source: Rummagene, which extracts columns of genes from supplementary tables. Genes are given as human symbols even where the study used another organism, and not in the table's order.

Column: biomolecules-11-00449.nxml--Kinase
Caption: lists, characteristic of either invasive or proliferative phenotypes (see Figure 1), are listed in **Table 2**  Changes in expression of melanoma phenotype-related genes detected with RNA-seq. Average log2 fold change values ± standard error as obtained with DESeq2TRPM1DCTMLANAGPM6BPMELTYRMBPRAB27ACAPN3GPNMBIL1BIL1ACXCL8SERPINE1PODXLAXLINHBAFN1LOXL2FSTADAM12WNT5BWNT5ATHBS1
Genes (24): CDC42BPG, NLK, RPS6KA6, ACVR1B, RPS6KA1, TEK, DDR2, TIE1, MAPK9, ABL1, EGFR, CIT, MAP4K4, DDR1, STK36, PRKACB, BRSK2, MAPK10, STK10, GAK, RPS6KA3, MAPK13, BRAF, SLK

Column: biomolecules-11-00449.nxml--Gene
Genes (24): GPM6B, TRPM1, INHBA, FST, CXCL8, TYR, ADAM12, IL1A, WNT5B, PODXL, PMEL, AXL, MBP, LOXL2, IL1B, GPNMB, MLANA, THBS1, RAB27A, SERPINE1, CAPN3, FN1, DCT, WNT5A
